Gene lists read by software from the paper's tables and supplementary files (Rummagene). Names were converted to human gene symbols, whatever the organism studied; row order is not kept.

Genes (65): PCDH7, A1BG, SECTM1, H1-5, LMAN2, COL3A1, COL1A2, KRT1, KRT10, COL2A1, UMOD, AHSG, CCBE1, COL22A1, COL4A5, MUC12, COL5A2, HSP90AB1, FGA, ANXA1, AZGP1, COL8A1, CRNN, SPP1, COL6A2, IGF2, COL14A1, TMSB4X, IGLL5, CDSN, COL19A1, SAA2, APOC3, COL16A1, COL5A1, PCSK1N, APOA4, COL25A1, C3, COL1A1, COL11A1, SERPINA1, COL17A1, MYOCD, COL7A1, COL4A6, CLU, VGF, MAN1A1, SAA1, COL5A3, COL6A1, FXYD2, PIGR, COL9A2, CD99, ALB, MB, FGB, COL13A1, ATG12, H1-4, B2M, APOA1, S100A8
Column: pone.0262667.s001.xlsx-S1_Table-Unnamed_2; pone.0262667.s002.xlsx-S2_Table-Unnamed_2
Caption: **S1 Table**  List of the 303 Chronic kidney disease (CKD) differentially excreted peptides.(XLSX)  Click here for additional data file

Paper: PMC8769332
